Source: Rummagene, which extracts columns of genes from supplementary tables. Genes are given as human symbols even where the study used another organism, and not in the table's order.

Genes (5): REC8, SYCP2, RAD21L1, STAG3, SYCP3
Column: fcell-09-688878.nxml--A_thaliana
Caption: cohesin complexes. Constitutive and meiotic orthologs of the various subunits are also listed in **Table 1**  Evolutionary conservation of axis componentsMeiosis specificHORMAD1/2SYCP2SYCP3REC8RAD21LSMC1βSTAG3

Paper: PMC8209517
